Source: Rummagene, which extracts columns of genes from supplementary tables. Genes are given as human symbols even where the study used another organism, and not in the table's order.

Genes (52): IKBKG, DOK4, IGFBP7, PTEN, PIK3R5, PIK3R4, CHUK, CBL, GSK3B, DOK5, PIK3CG, PIK3CA, IKBKB, IGFBP6, IGF1, RPTOR, PIK3R1, IGFBP4, IRS2, PRKCI, INSR, PDPK1, IRS1, PIK3R6, TBC1D4, IRS4, AKT3, GSK3A, AKT1, INS, AKT2, IGF1R, PIK3CB, TBC1D1, PRKCZ, INPP5J, IGF2R, IGF2, MTOR, INPP5K, RICTOR, IGFBP1, PIK3R3, IGFBP3, INPPL1, INPP5D, IGFBP5, GRB2, SLC2A4, PIK3R2, IGFBP2, PIK3CD
Column: ALZ-22-e70959-s002.docx-2-Unnamed_1

Paper: PMC12805325
